Paper: PMC8518180 (part 1 of 4)
Gene lists read by software from the paper's tables and supplementary files (Rummagene). Names were converted to human gene symbols, whatever the organism studied; row order is not kept.

Column: 13059_2021_2508_MOESM5_ESM.xlsx-readme-Table_S4_RBP_transcriptionally_regulated_genes_and_GO_functional_annotation_Related_to_Figure_2j_2k
Caption: bindings which were irrelevant to the DEGs of knockdown effects (Fig. 2j). This identified QKI**5**  Additional file 5: Table S4 RBP transcriptionally regulated genes and GO functional annotation
Genes (6): NUDT21, SETD1A, ADAR, KHSRP, ELAVL1, PTBP3

Column: 13059_2021_2508_MOESM5_ESM.xlsx-QKI5-gene_name; 13059_2021_2508_MOESM5_ESM.xlsx-QKI5-gene_id
Caption: bindings which were irrelevant to the DEGs of knockdown effects (Fig. 2j). This identified QKI**5**  Additional file 5: Table S4 RBP transcriptionally regulated genes and GO functional annotation
Genes (278): ACSS2, LPIN1, GAN, PANX1, SLC31A1, HIPK2, DNAI3, CLTCL1, MUC1, RBPJ, CLIP4, NAV3, RTN4, RGS13, FDFT1, DNAJC1, NCOA7, NEDD4, PTPN11, SGTB, PCNX1, LRRC2, ATP9A, PLOD2, ADAMTS6, UACA, AK2, RCAN1, PDGFD, ANXA8L1, TENT5A, SHISA5, EMP2, PRLR, SERPINE2, PAQR5, GRIK2, ELAVL4, BMP2K, PTPDC1, SORL1, MSRB3, SEMA3D, MOV10, SPAG9, ACSL3, STXBP1, LARS1, RFX8, AOAH, SH3PXD2A, FAM20C, GRAMD2B, SUPT3H, GPT2, RHOQ, CPVL, DSC2, ROBO1, IL1R1, IL16, NGEF, ABCC1, QKI, TTBK2, NRGN, MAML2, PARVA, SULF2, FBXL20, ANK2, CTNNA1, VIT, RGL1, STAT1, RFX3, INPP5B, DNHD1, TMEM41B, ST3GAL5, WWC2, ELAPOR2, AHNAK2, NUDT7, RASA3, MEF2A, LSS, AACS, RPS6KA2, DLGAP4, CSF1, CYTH3, NEDD4L, ALPK3, HOOK3, RGS10, PLXNA1, PITPNC1, HIP1, WARS1, ITIH5, FAM131C, SLC7A2, PCSK6, DGKA, GPR180, SLC7A1, LMNA, PLXNC1, GOLIM4, RCN1, FMNL2, ECE1, SAMSN1, CCDC59, P4HA2, PFKFB2, CLSTN2, ARHGAP20, ATP10A, DACH1, ARHGEF6, PLAUR, ADI1, LIPA, PDK1, DUSP8, ACSL4, PAPPA2, LBH, TIMP3, ANXA2, FAR2, ARID5A, AFF4, SH3BGRL2, THBS4, TBC1D14, PRRG4, OBP2B, TBX15, CNRIP1, SLC9A7, RIMS2, NCALD, CECR2, GFPT1, ARSB, KMO, MYO1E, ARHGAP17, LRRK2, ZNF608, NFE2L3, TGFB2, ATG7, TRAF1, NRG4, PCCA, SLC44A1, COL24A1, COMT, PIP5K1B, TMEM176B, PALS1, CYP19A1, SLC6A9, RSAD2, FYB1, SAMTOR, KRT72, AHR, ANKRD28, SEL1L3, GNE, EEPD1, TFEC, HSF2BP, VAT1L, CHST10, CEP120, ZSWIM6, MTHFD1L, IQGAP2, RHBDD1, ACACA, SLC16A3, GK5, MTSS1, CD82, DOCK11, GABBR2, GBE1, GABRG2, ZCCHC2, ITGAM, MCTP1, FLRT1, UST, ST3GAL1, NUP62, NAV1, MEF2C, DPYSL2, CYTIP, ZHX2, HSD17B12, ACER3, CACNA1E, GRB10, EIF2AK3, CTDSPL, BICD1, DAAM1, BRI3, KIAA1328, PALLD, NEB, RASSF3, ST8SIA4, L3MBTL3, OR1N2, RNF217, CR1, PEX5L, COG3, ZDHHC3, FUCA1, PPP1R13B, CEMIP2, EGLN3, TRPS1, RBKS, MAP2K6, IRAG2, SLC6A6, DDX60, ARHGAP10, ZNF704, GPR135, EIF4E3, LUZP2, TTC7B, TCEA3, SLC12A2, APBA2, XKR3, TEAD1, GAS2L3, ME1, FNDC3A, LIN7A, RAB1A, VCAN, PTAFR, ACSL1, DRAM1, EIF2AK2, N4BP2, MAN1A1, TES, CIITA, NPC1, ATP2B1, CPE, PDE4D, HPCAL1, ST6GALNAC3, PTPN6, SBF2, ATP6V0A1, SLAIN1, TET1, MAP1B, MSR1, PDE4B, ASS1, LPXN

Column: 13059_2021_2508_MOESM5_ESM.xlsx-ADAR-gene_name; 13059_2021_2508_MOESM5_ESM.xlsx-ADAR-gene_id
Caption: bindings which were irrelevant to the DEGs of knockdown effects (Fig. 2j). This identified QKI**5**  Additional file 5: Table S4 RBP transcriptionally regulated genes and GO functional annotation
Genes (23): ADGRV1, BCAS3, VGLL4, COL15A1, ID1, RYR1, FLNB, NAV1, RPS27L, DYSF, NINL, CCNG2, ZFX, AHNAK, MYO18B, SMIM3, GMEB1, ESRRB, DTWD2, MFSD2B, COLGALT2, ANKRD50, RSBN1L

Column: 13059_2021_2508_MOESM5_ESM.xlsx-PTBP3-gene_name; 13059_2021_2508_MOESM5_ESM.xlsx-PTBP3-gene_id
Caption: bindings which were irrelevant to the DEGs of knockdown effects (Fig. 2j). This identified QKI**5**  Additional file 5: Table S4 RBP transcriptionally regulated genes and GO functional annotation
Genes (13): TAF4B, SELENOP, TRDN, MARCHF1, CMC2, BMPR2, NDUFAF2, UTP20, SPAG17, GSTM3, MORC3, ZNF480, CCDC6

Column: 13059_2021_2508_MOESM5_ESM.xlsx-KHSRP-gene_name; 13059_2021_2508_MOESM5_ESM.xlsx-KHSRP-gene_id
Caption: bindings which were irrelevant to the DEGs of knockdown effects (Fig. 2j). This identified QKI**5**  Additional file 5: Table S4 RBP transcriptionally regulated genes and GO functional annotation
Genes (120): EXOSC7, LBH, SLF1, GAB2, HMGB1, HLCS, KIAA1549, TAF1B, MAGOH, VRK1, R3HDM1, GNB1L, RNF170, MGAT4A, CELF2, KIT, TMEM154, SH3TC1, MEF2C, DNAJC8, SUPT3H, SMYD3, PBX1, NCAM2, MBD5, AZU1, AKAP12, TARS3, USH1G, PARD3B, COLGALT2, MAP3K10, LRP4, RB1, PACSIN1, ZNF26, ZNF28, COBL, SLC39A14, LPIN1, NEB, SPAG6, NTRK1, WHR1, SLC5A3, MAP1B, PGR, KIF5A, RBM47, ANTXR2, SEC11C, RFX2, AKNA, SH3KBP1, TTF1, NAV2, NTMT1, GLUL, NEBL, WDR25, ATP6V1E2, SPC25, SCART1, WSB1, ABCC3, RNFT2, PIBF1, CRNKL1, VRK2, TMEM67, CD2AP, ZFAND3, CPEB1, ACBD5, CCDC59, NUDT21, ZNF236, PPIP5K1, SCN9A, MYO18B, STAG1, TUSC2, ARHGAP25, COPS4, CTNNBL1, AMHR2, SANBR, SLC44A5, SAMD5, ZC3H6, GET3, IFT52, MICAL2, VPS26C, COL4A2, YPEL2, RPL36AL, MLF1, SMIM14, SF3A1, IPO11, ZNF517, GPR161, NCOA1, RFX3, TMEM120B, FYB1, PABPC4L, DYM, CDC25A, GSN, MAP1A, MIGA1, SDC4, FGFR1, ATAD3A, CDH18, UTP6, PYGB, CR1L

Column: 13059_2021_2508_MOESM5_ESM.xlsx-ELAVL1-gene_name
Caption: bindings which were irrelevant to the DEGs of knockdown effects (Fig. 2j). This identified QKI**5**  Additional file 5: Table S4 RBP transcriptionally regulated genes and GO functional annotation
Genes (28): UQCRB, PROSER3, KIF18B, ANKRD42, GLT8D1, EPSTI1, MYO18B, DTNA, NDUFB6, FANCA, GMEB2, TET1, LRP12, PMAIP1, NCOA1, EMSY, SEC11C, PYGL, IFT81, DRAM1, SYCP2, COL15A1, CNOT1, PSMA1, ATP5MJ, TAFA2, SLC25A13, NDUFAF2

Column: 13059_2021_2508_MOESM5_ESM.xlsx-ELAVL1-gene_id
Caption: bindings which were irrelevant to the DEGs of knockdown effects (Fig. 2j). This identified QKI**5**  Additional file 5: Table S4 RBP transcriptionally regulated genes and GO functional annotation
Genes (29): FANCA, NDUFAF2, PYGL, GMEB2, GLT8D1, UQCRB, DTNA, PSMA1, EPSTI1, SEM1, COL15A1, PROSER3, KIF18B, DRAM1, TAFA2, NCOA1, MYO18B, SYCP2, ATP5MJ, CNOT1, NDUFB6, IFT81, LRP12, ANKRD42, EMSY, PMAIP1, TET1, SEC11C, SLC25A13

Column: 13059_2021_2508_MOESM5_ESM.xlsx-NUDT21-gene_name
Caption: bindings which were irrelevant to the DEGs of knockdown effects (Fig. 2j). This identified QKI**5**  Additional file 5: Table S4 RBP transcriptionally regulated genes and GO functional annotation
Genes (751): FMNL3, HSD11B2, CYTIP, CTSO, SMCHD1, ANTXR2, FILIP1L, JAML, IRF2, DMXL2, RNF144A, SEMA4D, FRMD4B, SCFD1, HMGB1, RNF215, MAP3K7, L2HGDH, PAPSS1, ODF2L, BAZ2B, RICTOR, UTP4, SLC37A3, TERF2IP, ZNF609, MATCAP2, SPON1, SPRED1, PDS5B, FUCA2, MINDY2, TET1, FRMD3, UBR3, PTBP3, ZEB1, UBASH3A, ZBTB17, PKHD1L1, FOS, RAB22A, SPR, HDAC4, MFHAS1, SLC25A21, MSH4, PPP3CA, TRERF1, ADCY4, OGDH, AGAP3, EPG5, RAG1, CABLES1, TBCA, POLN, KANSL1L, TSPAN4, KIF1A, LDLRAD3, LRRC8B, ZFAND6, ACADM, B3GNT2, CPEB1, TAF15, NEK8, ARHGAP11B, FMO4, GASK1B, TAF8, LMBRD1, DOP1B, KLHL2, HBS1L, INPP5F, NCOA3, STAB1, ITPR1, MAST3, TNRC6B, RIC8B, TACC1, DNAJC1, DIAPH3, FHIP2A, MIB1, PM20D2, ADGRD1, C6orf163, PHKB, BSN, GSDME, AFG2A, SLC7A8, JADE2, FRYL, HDAC11, ECT2, RPS6KA1, HTATIP2, WDR37, CNOT10, STARD9, PRKAR1B, EVI5, ZNF562, UCK2, TCF12, LAMB4, PANX1, UXS1, JAK1, ARHGEF16, LRRC3B, CEP57, CRTC1, EPB41L3, FAM168A, UNC13B, PROS1, ATE1, FNBP1, NUP210, ATP2B4, PADI4, TCEA2, G3BP2, NEDD4L, STX18, FAM184A, GALNT2, MACROD1, MPLKIP, NINL, CCDC134, RBL1, TMUB2, GABRG1, ZNF215, ANK3, SPTSSA, WARS2, HMCN1, SNX2, ZNF12, CDH4, INTS1, PHF2, KCNQ5, EPAS1, ZFYVE26, USP28, MEGF9, PTPN9, PKIB, SOS1, KIAA1143, SCN9A, FSD1L, STAM2, ROCK1, PCBD2, UTP23, SCG3, ITPR2, SSU72, SEPTIN9, SMARCC1, MIB2, KLHL18, EYS, FASN, FAM13A, IKZF1, EGR1, ALDH1A1, TMEM50B, DDHD1, NFATC4, SOX5, BAIAP2L1, AP3S2, TNIK, SLC41A3, PPP1R12A, IQSEC1, SCARB2, CCDC88B, NADK2, ACAP3, VSTM4, CAMSAP2, FNDC3A, SPC25, DCUN1D3, PRMT3, KIAA0232, SLC24A2, BPNT2, STK4, CROT, ATM, PGGT1B, STEAP3, MARVELD2, TSC2, CPD, UVSSA, BRD9, TECPR1, GOLGB1, EEF1AKMT2, TSLIG1, GRB10, DNAJB2, PI4KA, ACSS1, ANXA5, MAPK8, MARCHF1, PHLPP1, ZBTB6, RPS6KA5, CERS6, SAMSN1, PRICKLE1, FXR1, HEATR5B, METTL8, EPHA5, METTL21A, ARFGEF1, RNF4, STAT5A, DYNC2H1, DMAC1, CPED1, EML6, IFT122, HSPG2, GDPD5, MCC, CPS1, NEDD1, UBR2, BRAF, DUS3L, KTN1, CTSS, ZNF417, HCFC2, DNAJC6, SPIRE1, TCOF1, ABHD4, C20orf203, RIPOR3, TMEM8B, ITIH5, EPHX1, SCNN1D, USP34, A4GALT, TMEM192, PDE8B, CAB39L, CACFD1, ZNF680, TEAD1, SLC67A2, EGF, TBC1D2, TECPR2, ADGRE5, MED12L, PIP4K2A, GRIN3A, ZNF730, PHRF1, KIF1B, CDIN1, ADAMTS6, DNAJC24, COL6A3, NCOA2, AFG1L, CCDC148, ARMH4, SYBU, LRP1, HAT1, RSAD2, ACVR1, TUBGCP2, NPTXR, PPHLN1, CLOCK, MAN2A1, OSTM1, LETM1, RGS5, CENPN, CMPK2, NFIA, SPEG, RFX3, QTMAN, ZNF26, DIS3, ASAP2, ACAP2, RARG, SLC27A6, KCTD21, SLF2, STON1, CCDC150, BLTP1, SGK1, SOX6, WDR35, DNAH3, CPA2, ANKRD44, ST6GALNAC1, MOB2, DHX34, CPNE7, WWOX, CDC37L1, WDTC1, COL9A3, TRDMT1, RXFP1, MGAT4A, AKAP19, INO80, DYNC1H1, WDR47, TTC21B, KMT2C, HEATR5A, YPEL2, SORBS1, THAP5, FOXP1, ZNF91, CUBN, PDE3B, NFE2L2, NCAPG, PLEKHM3, SEC16A, PARD6G, BICD1, KIF4A, TTN, TMTC2, TMEM100, TNS1, FZR1, OGA, FBXW8, GPC5, RAB31, SLCO2B1, REV1, SGTB, BCKDHB, GNL2, ARAP2, PPM1H, STAT3, DTWD1, CMSS1, KRT8, ABI2, IKZF2, CNNM2, PIBF1, NDRG4, TENT4B, DNAJC3, SEPTIN11, QTGAL, IKZF4, SLC39A8, INSRR, ICAM2, PLCE1, ZNF529, ETV1, WDR19, SETD7, BOP1, MEIS3, MTMR9, MTHFD2L, GABRA2, FERMT3, MTMR14, CUL5, KDM2A, TJP2, ZNF573, SNX9, SLCO4C1, BACH1, SLC10A7, ARG2, CDK17, POLR2M, ARID1B, FADS3, USH2A, MITF, TERT, KLHL15, AKAP9, NBEAL1, TRAF3, PARD6B, SBF2, TRIM66, MYH15, MAP3K13, ERAP2, PRKACB, PDHX, RBMS2, TNK2, SLC30A6, HECW2, P2RX6, MAP3K14, RAB3B, TCF4, GCC1, UTP20, SLC39A13, MRPS6, GINS3, DRC4, PHTF1, MYLK, RNF6, TMEM219, FASTKD1, CCDC82, ANKRD52, NF1, ENPP6, KLHDC4, GFI1B, PDE11A, CAMSAP1, ACACA, MFN2, ITFG1, RBM47, COBL, IPO7, VPS18, BBS9, GPAT3, SPMIP4, TAF3, CTPS2, UBTD1, DCHS2, GARNL3, NEBL, MRPL49, NEK1, EPSTI1, DST, ESPNL, DNAH7, IGF1R, TBL1X, EFCAB8, SPATA9, KAZN, MRPL45, WDR5, SEC23A, SERINC5, APC, IGDCC4, SAMD5, CEP128, EMX1, EGLN3, PTCH2, PALS1, RNF24, CARS2, DDX10, TMEM135, SLAIN2, ABCB1, LRRC56, GPD2, TOP1, DNAJB6, PCDH9, CREB3L1, CEP89, SLC12A5, EEF2, SSBP2, ARHGAP42, SYDE2, KALRN, PITPNC1, MAN1A1, SMIM14, KIF27, ROBO1, CDH23, POC1B, ZNF525, MFN1, SOSTDC1, RABGAP1, CD2AP, ALS2, EFHD1, SPAG9, CEP164, SCAF4, CLASP1, DNAH12, MECOM, CNOT1, FOXL2NB, MANBAL, VTA1, LUC7L, TBC1D9B, PIKFYVE, TMEM64, MYO18A, CD109, GNG12, MAP2K3, ZNF362, FLNB, PAPOLA, PIK3C2A, MYO16, LPCAT1, SNX25, CNOT2, EPC2, SLC6A6, GAS2, ZNF695, IRAG1, RGS20, COL23A1, TSG101, PALD1, ITGB2, METTL25, ADA, KIF26B, RASGEF1C, TAS2R5, SERPINF1, MED13L, DYNLL1, FAAP100, ADAMTS20, SYK, CWF19L2, ZNF736, FXN, BCHE, CREBRF, WHR1, MEIS1, ARSK, NUMA1, CDK5RAP2, SNX3, CD82, RHBDD1, KDM4B, TAFA2, AREL1, BRMS1L, P4HA2, KREMEN1, HELZ2, USP13, TMEM87A, CLYBL, ADGRV1, SLC30A3, ABHD8, EXTL1, ERLEC1, TTYH2, FYCO1, PCLAF, ODAD3, DDX31, SLC43A3, CAMK4, CDK6, RYR2, ITGBL1, EVI5L, B3GLCT, CDC14B, WWP1, DOCK2, TSPAN3, USP47, RASA2, HDHD2, PDZK1IP1, MED22, BMAL2, ZFP64, C2CD3, NFATC2, SLC25A18, SLC22A17, FUCA1, WBP2, MYO19, ZNF37A, PLCL1, SLC25A42, ARFGAP3, POFUT2, XPR1, SPOPL, RC3H1, MACF1, ZNF850, DGLUCY, TSPAN12, LAMB1, SPCS2, CFAP70, MAPK6, ARHGAP18, AOPEP, RNF213, PDZD2, RASGRP3, GABRG3, JARID2, STPG1, PARP10, NAP1L5, MFSD6, MSL2, DHX35, MYO18B, KCNT2, CCNY, MMP11, NUCB2, VASN, INTS4, ASPH, AP1B1, AMBRA1, ARL8B, JDP2, HERC6, GLG1, SBSPON, CCDC59, FGGY, PSMD1, ACBD5, SUPT3H, PUS7, AXL, DOP1A, RPS6KC1, KIF5B, LDAH, CERT1, NPC1, SLC35G1, CCSER2, GPALPP1, FOXA2, SYNJ1, SGMS1, TRIQK, LNPEP, FEZ1, TMOD1, TEX14, SPG11, NT5DC1, CDC42BPB, FMNL2, ARFGEF2, SBNO1, CEP250, SPTBN1, DIDO1, PLEKHH2, PTP4A3, DENND5B, OXR1, APH1B, BTBD7, MED13, RALGAPA1, ATG16L1, DMTF1, STON2, ST3GAL3, DHRSX, PACS2, ASAP3, TNIP1, SKA3, KIF3B, MAPK9, SIMC1, MTHFD1L, FRY, ATP8B4, CDC42EP1, MAGI3, VPS41, ANKRD55, SYNM, LPIN1, ST8SIA6, MYH11, FAM227A, MYO5B, ADAMTS14, PIK3CG, AGPAT4, COL6A5, MLLT1, NCAPH

Column: 13059_2021_2508_MOESM5_ESM.xlsx-NUDT21-gene_id
Caption: bindings which were irrelevant to the DEGs of knockdown effects (Fig. 2j). This identified QKI**5**  Additional file 5: Table S4 RBP transcriptionally regulated genes and GO functional annotation
Genes (752): KIF26B, ARHGEF16, COL9A3, ACAP3, ZNF680, PHRF1, SLC43A3, SPR, CNOT10, SPOPL, SPIRE1, CTSO, SNX25, FADS3, PDE3B, KIF3B, B3GLCT, P2RX6, IRF2, QTMAN, RNF213, ROBO1, UTP20, ZBTB17, NF1, ADGRD1, USP28, SYNJ1, A4GALT, STX18, SPC25, TSPAN12, JARID2, COL6A3, GALNT2, RFX3, RNF215, TSPAN3, WWOX, WARS2, MAP3K7, DNAJB2, MRPL49, DNAJC24, TMEM50B, DNAH7, FILIP1L, FEZ1, EEF1AKMT2, ANXA5, GNL2, MRPL45, PACS2, RICTOR, DMTF1, TTYH2, ZFP64, OGDH, PPP1R12A, CDC42EP1, ICAM2, EVI5L, LRP1, STARD9, KLHL18, AP3S2, CREBRF, UBTD1, TECPR1, SBNO1, LRRC3B, HCFC2, GABRA2, BPNT2, PTCH2, DHX34, PPHLN1, MACF1, AKAP9, WWP1, CCDC88B, MYO16, ZNF695, KANSL1L, PDE11A, IRAG1, GLG1, ZNF529, LAMB4, SGTB, TMEM192, CAB39L, SMARCC1, ARFGEF1, MYO5B, BRD9, METTL25, SLC30A6, LMBRD1, CLASP1, CENPN, MAN1A1, NDRG4, USP47, EEF2, ROCK1, QTGAL, FOXL2NB, ALDH1A1, SGK1, SNX9, WHR1, DUS3L, DNAJC6, SNX3, TMEM8B, CNNM2, GPALPP1, LPCAT1, ASPH, MTHFD2L, NT5DC1, BOP1, CMSS1, ECT2, CREB3L1, TRAF3, UNC13B, TBCA, CDH23, ODF2L, KIAA0232, GRB10, MRPS6, PARP10, WDR5, HDAC4, FOXA2, PHTF1, SLC30A3, IFT122, NCOA2, PDZK1IP1, ZNF26, TMTC2, CYTIP, SYNM, RYR2, CEP128, ZBTB6, ZNF736, G3BP2, EPG5, ACACA, MITF, CUBN, PRMT3, DMAC1, ANKRD52, KIF1A, BCKDHB, PIBF1, RASA2, KLHDC4, MAPK9, DDHD1, WDR47, MYH11, SCN9A, TJP2, SLC22A17, ITGBL1, GPAT3, STPG1, OGA, RALGAPA1, SOX6, EPHX1, TRDMT1, SLC7A8, TAFA2, SERPINF1, FRMD3, TBL1X, ZNF12, BSN, MEGF9, TAS2R5, ERLEC1, RNF144A, IKZF4, PDHX, GASK1B, SSU72, CCDC134, PI4KA, WDTC1, CD109, RASGRP3, KIAA1143, FNBP1, SYK, MGAT4A, ADA, CLYBL, TMEM64, ASAP3, FMNL3, PROS1, RPS6KC1, PIP4K2A, SLC25A42, DCHS2, NEBL, MTHFD1L, AKAP19, TTC21B, ACVR1, KDM4B, ITFG1, CNOT2, MPLKIP, MTMR14, RIC8B, CPEB1, SOS1, FNDC3A, CPNE7, KCTD21, ZNF417, RSAD2, EFCAB8, EML6, MIB1, STON2, TMEM87A, FMNL2, MINDY2, SETD7, CTSS, KALRN, GCC1, COBL, ASAP2, VASN, EPAS1, NCOA3, TMEM100, INTS1, BCHE, TCF4, FASN, PANX1, DHRSX, ADCY4, RAB22A, NPTXR, MCC, MATCAP2, POLR2M, SAMD5, GSDME, IGF1R, SLC39A13, MARVELD2, FERMT3, DST, CCDC148, KCNQ5, MED22, MACROD1, SLC6A6, GDPD5, ADGRE5, HDHD2, MAPK8, CEP57, SPTSSA, SMIM14, NCAPG, NAP1L5, HTATIP2, MAST3, PHLPP1, CCDC150, GRIN3A, UBR3, STON1, FASTKD1, TMOD1, ENPP6, CARS2, NEK1, CABLES1, BRMS1L, CCDC82, DYNLL1, NEDD4L, DIS3, SCG3, PRKAR1B, CERS6, ST8SIA6, KDM2A, CFAP70, NADK2, MYO18B, USP13, PADI4, RHBDD1, NINL, BTBD7, AREL1, RBMS2, NEDD1, FGGY, RXFP1, SGMS1, TACC1, FXR1, FAM227A, SLC67A2, DNAJC3, RAB3B, CDK6, TERT, EPSTI1, ADAMTS20, MFN2, FAM168A, TUBGCP2, PHF2, RBL1, VSTM4, STEAP3, WBP2, BBS9, ZNF573, CAMK4, DNAH3, HBS1L, MFSD6, DENND5B, ATP2B4, PDS5B, EXTL1, MAGI3, INSRR, METTL8, SUPT3H, CWF19L2, ACBD5, MAN2A1, LAMB1, IPO7, SEC23A, SOX5, TSPAN4, SMCHD1, SCFD1, PDZD2, TSC2, THAP5, STAB1, MSL2, SSBP2, CAMSAP2, BRAF, LOC400499, SLC24A2, ARHGAP18, PPP3CA, HEATR5A, FLNB, GABRG1, TAF15, PALD1, SCAF4, STAT5A, NEK8, ALS2, JAK1, APH1B, DOP1B, RAG1, SLF2, JADE2, EGR1, GABRG3, RIPOR3, INO80, BMAL2, CEP250, DIDO1, EGLN3, EPC2, CNOT1, IKZF2, REV1, ZNF730, ABCB1, MEIS1, ZNF362, BACH1, FRMD4B, TCOF1, ZFYVE26, SIMC1, GARNL3, TNRC6B, UCK2, PTPN9, SORBS1, MTMR9, PCLAF, AMBRA1, IQSEC1, COL6A5, ARMH4, PALS2, NBEAL1, ITPR1, POC1B, STAM2, SPG11, AFG1L, JAML, TMEM219, FUCA1, ZNF562, PLEKHM3, PALS1, UBASH3A, OSTM1, KIF4A, PIK3C2A, KIF27, STAT3, HAT1, KLHL2, MOB2, WDR19, FMO4, SLC27A6, KAZN, SEPTIN9, CDK17, TECPR2, MYH15, MEIS3, DCUN1D3, MAP2K3, SBSPON, ITGB2, KLHL15, ABHD4, TNS1, DOCK2, TOP1, JDP2, HELZ2, SLC41A3, BICD1, DDX10, NUCB2, SNX2, ANTXR2, TNIK, ANKRD44, DHX35, EPB41L3, MECOM, PLCE1, AXL, BAIAP2L1, METTL21A, UXS1, FOXP1, TENT4B, TNK2, LPIN1, HEATR5B, KIF5B, MAPK6, VPS18, TEX14, PPM1H, TCEA2, DOP1A, IGDCC4, ANK3, TRIM66, RGS5, RBM47, HSPG2, LDLRAD3, EMX1, RARG, GOLGB1, CLOCK, PARD6B, ACAP2, TBC1D2, UVSSA, APC, PAPOLA, PHKB, PTP4A3, TEAD1, TET1, DNAJC1, NUP210, DMXL2, FOS, PSMD1, MED12L, AGPAT4, SAMSN1, SLC25A18, CDC42BPB, ST6GALNAC1, PRKACB, SYBU, ARG2, NFE2L2, C6orf163, SEMA4D, MLLT1, CTPS2, NFATC2, ANKRD55, CDH4, PARD6G, SLC35G1, CMPK2, DIAPH3, USP34, SEC16A, FBXW8, PIK3CG, TMEM135, SPCS2, PM20D2, AFG2A, UBR2, TAF3, ARAP2, KCNT2, TAF8, TBC1D9B, MAP3K14, ARFGAP3, RNF6, MED13L, FYCO1, DTWD1, DNAJB6, NCAPH, LNPEP, ADGRV1, PGGT1B, MFN1, FRYL, PKHD1L1, POLN, RASGEF1C, ARID1B, MMP11, ZNF525, RC3H1, DGLUCY, IKZF1, ARFGEF2, GFI1B, CPD, COL23A1, GPC5, MED13, CACFD1, CCNY, HSD11B2, RPS6KA1, HMCN1, ARSK, ATE1, XPR1, ITPR2, ZFAND6, ZNF37A, SLAIN2, CEP89, LRRC56, TSLIG1, ABHD8, SCARB2, CUL5, NFATC4, BLTP1, TMUB2, SLC12A5, PKIB, RABGAP1, CCSER2, CDC14B, ITIH5, SPTBN1, USH2A, EFHD1, CAMSAP1, FXN, MAP3K13, GAS2, PLCL1, FHIP2A, SBF2, EPHA5, AGAP3, HECW2, SYDE2, SLCO2B1, ETV1, FAM13A, LETM1, CPS1, FSD1L, LDAH, WDR37, STK4, CD82, INTS4, TERF2IP, FZR1, PRICKLE1, NFIA, ATM, DDX31, MARCHF1, KTN1, MIB2, CEP164, L2HGDH, YPEL2, KRT8, PCDH9, SCNN1D, TRERF1, PUS7, MFHAS1, KREMEN1, PDE8B, ZEB1, ST3GAL3, NUMA1, ACADM, SLC37A3, RGS20, SLCO4C1, PAPSS1, SPEG, HDAC11, DRC4, C20orf203, TNIP1, ADAMTS14, FAAP100, CERT1, HMGB1, EGF, ZNF609, TCF12, ATG16L1, RPS6KA5, TRIQK, ARL8B, AOPEP, AP1B1, CROT, C2CD3, MYLK, FRY, ZNF91, ADAMTS6, SPMIP4, TSG101, EYS, NPC1, FAM184A, SLC39A8, P4HA2, OXR1, SOSTDC1, ESPNL, INPP5F, ABI2, ZNF850, RNF4, SERINC5, POFUT2, GNG12, GINS3, MYO19, OR51B5, CDC37L1, CDIN1, ACSS1, MYO18A, ERAP2, SKA3, VTA1, PCBD2, SLC10A7, LRRC8B, DYNC1H1, ATP8B4, KIF1B, SEPTIN11, WDR35, EVI5, CD2AP, KMT2C, HERC6, ZNF215, PIKFYVE, PITPNC1, MSH4, SPRED1, BAZ2B, GPD2, CCDC59, UTP23, FUCA2, SPAG9, MANBAL, DNAH12, CPA2, RNF24, DYNC2H1, LUC7L, SPON1, TTN, CPED1, ODAD3, PTBP3, CDK5RAP2, VPS41, CRTC1, RAB31, SLC25A21, PLEKHH2, ARHGAP42, B3GNT2, UTP4

Column: 13059_2021_2508_MOESM5_ESM.xlsx-SETD1A-gene_name
Caption: bindings which were irrelevant to the DEGs of knockdown effects (Fig. 2j). This identified QKI**5**  Additional file 5: Table S4 RBP transcriptionally regulated genes and GO functional annotation
Genes (255): SLCO4A1, DCLRE1A, UBXN2B, RAVER1, USF3, ORC5, RPL30, PIGH, MYO3B, USP40, ZNF530, DOT1L, ATP5MJ, ATRAID, SELENOK, OGFOD3, BSN, FOS, ACYP2, NDUFB1, NDRG1, RPL39L, IMPACT, TPT1, RPS15A, TMTC4, MAGI2, ZNF385A, CCDC68, MAN2B2, C12orf57, SEMA6C, H6PD, PIGV, SLC50A1, HBG2, SCARB1, CALB1, COL4A2, SPINT1, PCLAF, P2RX7, CRLS1, SPATS2L, WNK2, RPL22L1, TTPAL, MRPL40, IFT70A, ZNF333, ADAT1, FBXW4, RHOB, ATP5MG, FBF1, EEF1E1, TAFA2, MAST3, ATXN7L2, EPC1, CDK5R1, ATP5PO, SH3BGRL3, ATP6V1E2, CILK1, H2BC11, RPL39, ZNF335, EPHB6, RGS5, FAXDC2, RPL31, COPS9, GSN, ZFPM1, IFT81, SMIM14, F12, NAP1L4, KLHDC2, MIMS2, C19orf81, TIMP1, CSNK2B, PAFAH2, TMEM258, EBAG9, FOSB, TGIF1, PPARGC1B, SNAPC5, RMDN1, DAB2, ARAP3, SCAPER, RPA3, PKDCC, B4GALT6, NUDCD2, ZNF239, FBXL14, FBXO4, ZNF10, SERF2, CLCN4, PAX6, NUDT2, HES1, ADCK2, CENPH, RAD50, SMIM20, CCDC163, WNT3, HSPA6, ANKRD55, HSPA1A, LAMC1, ACTMAP, SFT2D2, KLHL11, KLF10, VMA21, ZMAT3, RPS29, EIF5, AGA, LRRC23, FAM111A, GFPT1, SERINC5, ZNF48, BRME1, ESAM, PPP1R3E, PSMB5, ZBED8, GDF2, ANXA2R, DUSP1, RPS17, HECTD2, CYP2R1, SHPRH, MED14, PPIC, ZBTB14, BABAM2, TSSK6, FAABTP, MRPS33, COX6A1, AP1G2, RAB8B, MZT2B, SLC35G2, CSRNP1, CCN1, GPC2, SNPH, HMMR, C3orf52, MCRIP1, CFAP68, HAUS4, DUSP5, COMMD6, TYMS, SLC16A5, H2BC5, UBE2V1, PTOV1, CFAP20DC, PHYH, FSAF1, HMGCS1, NDUFAF2, PIMREG, COX7C, INTU, COPS7A, CYP26A1, ANKRD13B, PRIMPOL, ACE, ZNF181, PEX12, PNKP, CCDC51, PRRT1, DALRD3, INSIG1, COA6, BCDIN3D, MSMO1, ARHGAP33, C2orf92, MTLN, PTRHD1, MIF4GD, MDM4, PIGP, TRIB1, C4orf36, RWDD2B, PLPPR2, GGCT, SLC6A8, FBXO41, ZNF354A, PRIM1, TMEM245, EMP2, HSPA1B, LSM5, RTL6, WDPCP, RBM43, CARF, CMPK2, ATP5PF, ANAPC10, VAMP3, SFR1, INCA1, CCDC180, PSMA1, ZSCAN31, MED18, TMBIM6, BCL9L, CCSAP, TAF5, TST, CCDC34, LMTK3, LPIN1, PTGES3L, DERA, SMIM19, TENT5A, CCDC15, NME1, RPP38, GOLGA3, TECPR2, TRANK1, EME1, CMC2, CREB3L4, KLHL3, HINT2, FAU, BTBD9, PODXL

Column: 13059_2021_2508_MOESM5_ESM.xlsx-SETD1A-gene_id
Caption: bindings which were irrelevant to the DEGs of knockdown effects (Fig. 2j). This identified QKI**5**  Additional file 5: Table S4 RBP transcriptionally regulated genes and GO functional annotation
Genes (257): ZSCAN31, MAGI2, PRIMPOL, MED14, FBXL14, AGA, RHOB, INCA1, HES1, CCDC15, RPS15A, RPL30, TGIF1, ATP5MJ, RPL31, EME1, GPC2, MTLN, B4GALT6, MCRIP1, VAMP3, BRME1, MRPL40, LMTK3, ZBED8, SCAPER, GSN, ATP5PF, CCSAP, NOTCH2NLA, ATP6V1E2, C19orf81, SFR1, PIGP, SFT2D2, USF3, SNAPC5, CDK5R1, IFT81, DERA, CSRNP1, PHYH, ANXA2R, UBXN2B, DUSP1, NME1, COL4A2, TRANK1, HINT2, CCDC68, LPIN1, MED18, UBE2V1, HSPA6, TPT1, TAFA2, NUDCD2, FAABTP, ZBTB14, TYMS, PEX12, ZFPM1, COA6, SERINC5, HBG2, RWDD2B, SMIM19, ATP5MG, HMMR, EBAG9, SLCO4A1, PTRHD1, KLHL11, CYP26A1, ATP5PO, ATXN7L2, KLF10, MDM4, PSMB5, MAN2B2, HMGCS1, FBF1, SHPRH, HSPA1B, CENPH, MZT2B, TIMP1, TENT5A, ZNF48, PLPPR2, BABAM2, PCLAF, SLC35G2, EPHB6, ANKRD55, WNT3, TAF5, CILK1, EEF1E1, WDPCP, BSN, SEM1, PRIM1, RPP38, PPARGC1B, C3orf52, PKDCC, MIMS2, IFT70A, ZNF239, TMTC4, WNK2, PIGV, ZNF181, CREB3L4, C4orf36, PRRT1, COX6A1, ZNF530, ACYP2, ESAM, EPC1, LRRC23, HECTD2, EIF5, MIF4GD, RBM43, RMDN1, RAB8B, ADCK2, FSAF1, MAST3, INTU, TMEM245, EMP2, DALRD3, FBXW4, CLCN4, TRIB1, H6PD, CFAP68, KLHL3, FOSB, SEMA6C, ANKRD13B, PNKP, MYO3B, PSMA1, OGFOD3, RPS29, RPL39, DOT1L, DAB2, SPATS2L, SERF2, INSIG1, KLHDC2, CALB1, FOS, CYP2R1, RPL39L, RAD50, GFPT1, VMA21, LAMC1, SELENOK, FAXDC2, RAVER1, CSNK2B, ZMAT3, CCN1, SH3BGRL3, SLC16A5, ZNF385A, CCDC51, SMIM14, P2RX7, MRPS33, ADAT1, PAFAH2, GOLGA3, SLC50A1, MSMO1, DCLRE1A, SNPH, CCDC180, CCDC163, ORC5, COPS9, NUDT2, PAX6, TSSK6, ARAP3, RPL22L1, TMBIM6, FBXO4, H2BC5, PODXL, FBXO41, FAM111A, ZNF333, PIMREG, NDRG1, COMMD6, PTOV1, NDUFB1, LSM5, USP40, NAP1L4, BCL9L, C2orf92, CARF, NDUFAF2, HAUS4, TECPR2, CRLS1, RPS17, ZNF354A, BTBD9, IFT70B, IMPACT, CMC2, ZNF10, RTL6, AP1G2, ARHGAP33, DUSP5, SCARB1, COPS7A, GGCT, C12orf57, F12, CCDC34, COX7C, SLC6A8, TST, PTGES3L, PIGH, FAU, TMEM258, PPIC, CFAP20DC, H2BC11, PPP1R3E, ANAPC10, BCDIN3D, CMPK2, HSPA1A, GDF2, TTPAL, ZNF335, SMIM20, ATRAID, SPINT1, ACTMAP, RPA3, ACE
